Paper: PMC9716431
Source: Rummagene, which extracts columns of genes from supplementary tables. Genes are given as human symbols even where the study used another organism, and not in the table's order.

Column: Data_Sheet_1.docx-0-Protein_Name
Caption: Click here for additional data file
Genes (7): APBB1IP, ATAT1, CDK1, DLC1, EGFR, KANK1, PTK2

Column: Data_Sheet_1.docx-1-Protein_Name
Caption: Click here for additional data file
Genes (13): ABL1, CAMK2B, FYN, GIT1, GKAP1, HOMER1, INPPL1, MAPT, NOS1, PIP5K1C, SHANK1, TIAM1, TRIP6
